Paper: PMC2814002
Source: Rummagene, which extracts columns of genes from supplementary tables. Genes are given as human symbols even where the study used another organism, and not in the table's order.

Column: v1.xml-Table_1-Neuropeptide_Prohormone
Genes (71): ADM2 APLN CALCB CARTPT CHGB CNP CORT ECRG4 EDN1 EDN2 EDN3 FURIN GALP GAST GHRL GIP GLA GRP HAMP IAPP IGF1 IGF2 INS INSL3 INSL5 INSL6 KISS1 NEU1 NEU2 NMB NMS NMU NPB NPFF NPS NPVF NPW NPY OSTN PCSK1 PCSK1N PCSK2 PCSK4 PCSK5 PCSK6 PCSK7 PDGFA PDGFB PDGFD PDYN PENK PMCH PNOC PRLH PROK2 PTF1A PYY RNPC3 SCG2 SCTR SMS TRH TSHB UCN UCN2 UCN3 UTS2 UTS2B VEGFC VEGFD VIP

Column: v1.xml-Table_2-Neuropeptide_Prohormones
Genes (43): CALCA CHGB ECRG4 EDN1 EDN2 EDN3 FURIN GHRL GIP GLA GRP IAPP IGF1 IGF2 INS NEU2 NMB NMU NPVF NPY OSTN PCSK1 PCSK2 PCSK5 PCSK6 PCSK7 PDGFA PDGFB PDGFD PENK PMCH PNOC PRLH PROK2 PTF1A SCG2 SCTR SMS UCN3 UTS2B VEGFC VEGFD VIP

Column: v1.xml-Table_4-Prohormone
Genes (42): CALCA CHGB ECRG4 FURIN GAST GHRL GIP GLA IAPP IGF1 IGF2 INS NEU2 NMB NMU NPVF NPY OSTN PCSK2 PCSK5 PCSK6 PCSK7 PDGFA PDGFB PDGFD PENK PMCH PNOC PRLH PROK2 PTF1A SCG2 SCTR SMS TRH TSHB UCN3 UTS2 UTS2B VEGFC VEGFD VIP

Column: v1.xml-Table_5-Unnamed_0
Genes (17): CALCA CCR2 GLA GRP IGF1 IGF2 INS MICU1 NEU2 NMU NPY PTF1A SCTR SMS TRH TSHB VIP
